Paper: PMC13784954
Gene lists read by software from the paper's tables and supplementary files (Rummagene). Names were converted to human gene symbols, whatever the organism studied; row order is not kept.

Column: mmc2.xlsx-ST12-Unnamed_2
Genes (23): ESYT1, SUGP1, CDKAL1, ABO, CCDC88B, PRCC, JAZF1, TCF7L2, CLPSL1, NABP2, MAGI3, IDE, ZFP36L1, FUT2, LSP1, ZMIZ1, CLEC16A, GCK, SPRY2, BACH2, BMP8A, IFIH1, UBASH3A

Column: mmc2.xlsx-ST13-Unnamed_6
Genes (10): FUT2, MAPK14, TMEM126A, CCDC88B, ABO, PRCC, SLC26A8, CCR2, LSP1, FAH
